Paper: PMC8268225 (part 1 of 3)
Source: Rummagene, which extracts columns of genes from supplementary tables. Genes are given as human symbols even where the study used another organism, and not in the table's order.

Column: 13567_2021_972_MOESM4_ESM.xlsx-NPL_vs_CRL-Unnamed_0
Caption: and the overlap between these DEGs are represented in Figures 2C–F and Additional file **4**  Additional file 4. Differentially expressed genes (DEGs) in equine chorioallantois during nocardioform placentitis (NPL vs. CRL and NPL vs. NPN sets). Key; CRL; normal postpartum (control), NPL; nocardioform placentitis lesion, and NPN; nocardioform placentitis normal region
Genes (2483): A2M, A2ML1, AACS, AAK1, AASS, ABCA1, ABCA4, ABCA6, ABCB1, ABCB10, ABCB8, ABCC3, ABCC4, ABCD1, ABCD4, ABCG2, ABCG4, ABHD14A, ABHD2, ABHD4, ABHD5, ABHD6, ABI3, ABI3BP, ABL2, ABLIM3, ABTB3, ACACA, ACACB, ACAP1, ACAP2, ACER2, ACER3, ACKR1, ACKR3, ACKR4, ACOD1, ACOT11, ACOT7, ACP5, ACSF2, ACSL1, ACSL3, ACSS3, ACTN1, ACVRL1, ADA, ADA2, ADAM19, ADAM8, ADAMTS17, ADAMTS7, ADAMTS8, ADAMTS9, ADAMTSL3, ADAMTSL4, ADAP1, ADAR, ADCY3, ADCY4, ADCY5, ADCY6, ADCY7, ADD3, ADGRA3, ADGRF5, ADGRG1, ADGRG6, ADGRL1, ADGRL3, ADGRL4, ADIPOR2, ADIRF, ADORA2B, ADORA3, ADRB1, ADRB2, AEBP2, AEN, AFAP1L1, AFAP1L2, AFDN, AFF1, AGA, AGAP1, AGBL2, AGO4, AGPS, AGRN, AIF1, AIFM2, AIM2, AJUBA, AK4, AKAP1, AKAP12, AKIRIN2, AKNA, AKR1A1, AKT3, ALAS1, ALDH1A1, ALDH1A3, ALDH1L1, ALDH2, ALDH3B1, ALDH5A1, ALDH6A1, ALDH7A1, ALDOA, ALMS1, ALOX15, ALOX5, ALOX5AP, ALPK2, AMFR, AMIGO1, AMPD3, ANGPT2, ANKFY1, ANKH, ANKIB1, ANKRD1, ANKRD12, ANKRD2, ANKRD22, ANKRD34B, ANKRD35, ANKRD44, ANKRD46, ANKRD50, ANKS1A, ANLN, ANO1, ANO8, ANO9, ANTXR1, ANXA1, ANXA6, AOAH, AP1G2, AP2S1, AP3S1, APBB1IP, APC, APLNR, APLP2, APOA1, APOBR, APOD, APOE, APOLD1, APP, APPL2, AQP3, AQR, ARAP1, AREG, ARGLU1, ARHGAP15, ARHGAP25, ARHGAP26, ARHGAP27, ARHGAP30, ARHGAP31, ARHGAP33, ARHGAP4, ARHGAP9, ARHGDIB, ARHGEF15, ARHGEF17, ARHGEF25, ARHGEF26, ARHGEF28, ARHGEF37, ARHGEF38, ARHGEF6, ARID4A, ARID4B, ARL15, ARL4A, ARMC12, ARPC1B, ARPC3, ARRB2, ARRDC2, ARRDC3, ARRDC4, ARSA, ARSI, ARSL, ASCC2, ASCC3, ASL, ASNS, ASXL2, ATAD2, ATF7IP, ATG14, ATG4A, ATG9B, ATL2, ATM, ATOSB, ATP10B, ATP10D, ATP11A, ATP11B, ATP13A3, ATP13A4, ATP1A1, ATP2A1, ATP2A3, ATP2B4, ATP2C2, ATP5IF1, ATP6AP2, ATP6V0D2, ATP6V1B1, ATP7B, ATP8B1, ATP9A, ATRN, ATRX, ATXN1, ATXN1L, ATXN7L1, AURKA, AURKC, AUTS2, AVPI1, B2M, B3GNT2, B4GALNT1, B4GALNT3, B4GALT1, B4GALT2, BAAT, BACH1, BAD, BAG3, BAG4, BAG5, BAIAP2L1, BAK1, BANK1, BATF, BAZ1A, BAZ2B, BCAM, BCAT2, BCL10, BCL2A1, BCL3, BCL6B, BCL7B, BDH1, BDNF, BDP1, BEND5, BEND7, BHLHE40, BHLHE41, BICRAL, BIN2, BIRC2, BIRC3, BLNK, BLTP1, BLVRA, BMAL1, BMP1, BMP2K, BMP4, BMP6, BOC, BRI3BP, BRK1, BRWD1, BSPRY, BTAF1, BTBD1, BTBD3, BTBD7, BTD, BTG2, BTK, C1QB, C1QC, C1QTNF12, C1QTNF6, C1R, C1S, C1orf53, C2, C3AR1, C5AR1, C6orf132, C7, CA2, CAB39, CABLES1, CABLES2, CACHD1, CADM3, CALCOCO1, CALM2, CAMK2D, CAMKK2, CAMSAP2, CAMSAP3, CANX, CAPG, CAPN1, CAPN11, CAPN2, CAPN5, CAPZA1, CARD11, CARD9, CARM1, CARNMT1, CASKIN2, CASP1, CASP10, CASP3, CASP4, CASP7, CASP8, CASQ2, CASS4, CATSPERG, CAVIN2, CAVIN3, CBL, CBX4, CBX5, CBX6, CBX7, CCBE1, CCDC126, CCDC149, CCDC47, CCDC50, CCDC68, CCDC69, CCDC8, CCDC82, CCDC88B, CCDC88C, CCL2, CCL22, CCL27, CCL28, CCL3, CCL5, CCL8, CCM2, CCNA2, CCNB1, CCND2, CCNE1, CCNE2, CCNT2, CCR5, CCR8, CCRL2, CCT8L2, CD101, CD163, CD163L1, CD180, CD19, CD2, CD247, CD274, CD2AP, CD300LG, CD34, CD36, CD3D, CD3E, CD4, CD40, CD40LG, CD44, CD47, CD48, CD53, CD5L, CD68, CD69, CD7, CD74, CD80, CD83, CD84, CD86, CD8A, CD93, CDC14A, CDC20, CDC25B, CDC34, CDC42BPA, CDC42BPG, CDC42EP2, CDC42EP3, CDC42EP4, CDC42SE1, CDC45, CDC6, CDCA3, CDCA7, CDH11, CDH13, CDH17, CDH3, CDH5, CDIP1, CDK1, CDKN1A, CDKN1C, CDKN2A, CDKN2C, CDO1, CDR2, CEACAM19, CEBPA, CELF2, CELSR1, CEMIP2, CENPK, CEP120, CEP135, CEP170, CEP250, CEP295, CEP43, CEP55, CEP72, CERCAM, CERK, CERS6, CFAP210, CFP, CFTR, CGA, CGAS, CGNL1, CHCHD5, CHD1L, CHEK2, CHGB, CHI3L1, CHKA, CHPT1, CHRNB1, CHST1, CHST3, CHSY1, CIITA, CIP2A, CIPC, CISH, CITED2, CKAP2, CKAP5, CKB, CLCA2, CLCF1, CLCN2, CLDN1, CLDN3, CLDN8, CLEC12A, CLEC14A, CLEC2B, CLIC1, CLIC2, CLIC4, CLIC5, CLIC6, CLPTM1L, CMIP, CMPK2, CMTM4, CMTM7, CMTR1, CNKSR1, CNKSR3, CNN2, CNN3, CNOT6L, CNPPD1, CNTRL, COIL, COL17A1, COL1A1, COL1A2, COL6A3, COLEC10, COLEC11, COLEC12, COLGALT2, COPZ2, COQ10A, COQ10B, CORO1A, CORO2A, CORO2B, COTL1, COX4I2, CP, CPD, CPED1, CPNE2, CPTP, CPVL, CPXM1, CRACR2A, CRACR2B, CREB5, CREBRF, CREM, CRISP3, CRY2, CRYAB, CRYBG1, CRYBG2, CRYL1, CSF1R, CSF3R, CSK, CSPG4, CST3, CST6, CSTA, CTBS, CTDSP2, CTDSPL, CTNNAL1, CTNS, CTPS1, CTSC, CTSF, CTSO, CTSS, CTSW, CWC25, CWH43, CXADR, CXCL1, CXCL10, CXCL13, CXCL6, CXCL8, CXCR3, CXCR4, CYB5A, CYBA, CYBB, CYFIP2, CYLD, CYP11A1, CYP17A1, CYP26B1, CYP51A1, CYRIB, CYSLTR1, CYTH4, CYYR1, DAAM1, DAG1, DAPP1, DBF4, DBI, DCK, DCLK3, DCLRE1C, DDAH1, DDB1, DDHD1, DDI2, DDX3X, DDX52, DDX60, DDX60L, DEF6, DEFB1, DEFB4B, DENND1C, DENND2A, DENND2D, DENND3, DENND4A, DENND4B, DENND5B, DERA, DGAT2, DGKA, DGKZ, DHCR7, DHRS1, DHRS7, DHTKD1, DHX58, DIP2B, DIP2C, DIPK2B, DLC1, DLG4, DLGAP4, DLX4, DLX6, DMTF1, DMXL1, DMXL2, DNAAF2, DNAJB12, DNAJB4, DNAJB9, DNAJC13, DNAJC6, DNASE1L3, DNMT1, DNPEP, DOCK1, DOCK10, DOCK2, DOCK5, DOCK8, DOK2, DPP3, DPYD, DRAXIN, DSC1, DSC2, DSC3, DSG2, DSG3, DSP, DSTN, DTD1, DTNB, DTWD1, DTX2, DTX3L, DUOX1, DUOXA1, DUSP10, DUSP14, DUSP16, DUSP2, DUSP4, DUSP5, DUSP6, DUSP7, DVL1, DYNLT3, DZIP3, E2F2, E2F3, E2F6, ECE1, ECHDC1, ECI2, ECT2, EDEM2, EDEM3, EEPD1, EFHC1, EFHD1, EFHD2, EFNB2, EFR3A, EGLN3, EHD2, EHHADH, EI24, EIF2AK2, EIF4E1B, ELF4, ELK4, ELN, ELOVL5, ELOVL7, EMILIN2, EML4, EMP2, EMP3, ENAH, ENDOD1, ENDOU, ENGASE, ENOX2, ENTREP1, EOGT, EPAS1, EPB41L3, EPB41L5, EPHA1, EPHA2, EPHX1, EPHX3, EPN2, EPN3, EPS8, EPS8L1, EPSTI1, ERAP1, ERBB2, ERBB3, ERBIN, EREG, ERF, ERG, ERLIN1, ERMP1, ERO1A, ESAM, ESM1, ESYT1, ESYT3, ETHE1, ETNPPL, ETS1, ETV4, EVI2B, EVI5L, EVL, EVPL, EXO5, EXOG, EXPH5, EYA3, EZH1, EZH2, F11R, F2R, F2RL1, FABP1, FABP3, FABP4, FABP5, FADS1, FADS2, FADS3, FAM107A, FAM111A, FAM111B, FAM117B, FAM13A, FAM13C, FAM149A, FAM177A1, FAM220A, FAM241A, FAM53B, FAM78A, FAR2, FARP1, FASN, FAT1, FAXDC2, FBLIM1, FBLN1, FBLN2, FBXL19, FBXO21, FBXO30, FBXO32, FBXO5, FCER1A, FCER1G, FCER2, FCRLA, FEM1A, FEM1C, FEN1, FERMT1, FERMT3, FGD2, FGD5, FGF1, FGF7, FGFR3, FGR, FHDC1, FHL1, FHL2, FHL5, FHOD3, FIBIN, FIGNL1, FILIP1L, FITM2, FKBP10, FKBP4, FKBP9, FLNB, FLRT2, FLT1, FLT3, FMNL1, FNBP1, FOLH1, FOSB, FOSL1, FOXF1, FOXI1, FOXN2, FOXO4, FOXP4, FOXS1, FRMD4B, FRMPD4, FRZB, FXYD5, FYB1, FYCO1, FYN, FZD4, G3BP1, GAB1, GABPB2, GADD45B, GAL3ST4, GALC, GALE, GALNT1, GALNT15, GALNT18, GALNT3, GALNT6, GALNT7, GALT, GAPDH, GAREM1, GARIN1A, GART, GAS1, GAS2L1, GAS7, GASK1B, GATM, GBP1, GBP5, GBP6, GCGR, GCLM, GCM1, GCNT4, GDA, GDF6, GDPD1, GDPD2, GEM, GGH, GHR, GIMAP6, GIMAP8, GIPC1, GJA4, GJA5, GJB2, GJB4, GK5, GLA, GLCCI1, GLDC, GLDN, GLIPR1, GLIPR2, GLIS3, GLMP, GLP2R, GM2A, GMDS, GMIP, GMPR, GNA12, GNA15, GNAI1, GNAQ, GNLY, GOLIM4, GOT1, GPAM, GPAT3, GPC1, GPC4, GPCPD1, GPI, GPM6A, GPR132, GPR137B, GPR146, GPR157, GPR162, GPR37, GPR65, GPRC5A, GPRC5B, GPRIN2, GPSM2, GRAMD1B, GRAMD4, GRAP2, GRB10, GRB2, GRB7, GREB1L, GRINA, GRK6, GSDMD, GSN, GSPT1, GSR, GSTA4, GSTO1, GTSE1, GUCY1B1, GUCY2C, GXYLT2, GYG1, GYS1, H1-2, H2AZ1, HACD2, HACD4, HAND1, HAT1, HAUS5, HAVCR2, HBEGF, HBP1, HCK, HDAC1, HDAC5, HDC, HEG1, HELB, HELZ2, HEPHL1, HERC5, HERC6, HERPUD2, HES1, HES4, HESX1, HEYL, HIBADH, HIF1A, HIF3A, HILPDA, HIP1R, HIRIP3, HIVEP2, HK1, HK2, HK3, HMGA1, HMGB2, HMGCR, HMMR, HNMT, HOMER3, HOOK2, HPGD, HS6ST1, HSD11B1, HSD11B2, HSD17B11, HSD17B12, HSD17B4, HSDL2, HSH2D, HSPA1A, HSPA4L, HSPA5, HSPA8, HTATSF1, HTR1D, HVCN1, HYAL4, HYOU1, IBTK, ICA1, ICAM1, ID1, ID3, IDE, IDO1, IER3, IER5L, IFI27, IFI44, IFI44L, IFI6, IFIH1, IFIT2, IFIT3, IFIT5, IFNGR1, IFNGR2, IFNLR1, IFT38, IGF1R, IGF2R, IGFBP2, IGFBP6, IKBKE, IL10RA, IL15, IL16, IL17RC, IL18, IL1A, IL1B, IL21R, IL22RA1, IL27RA, IL2RA, IL2RB, IL4R, IL7, ILDR1, ILDR2, IMPACT, INCENP, INF2, INHBA, INPP5B, INPP5D, INSIG1, INSR, INTS7, IP6K1, IP6K3, IQCB1, IQSEC1, IRAG2, IRAK3, IRF1, IRF2, IRF2BP1, IRF2BP2, IRF5, IRF7, IRF8, IRF9, IRS1, IRS2, IRX2, IRX4, ISG15, ISG20, ISLR, ISLR2, ISM1, ISOC2, ITGA10, ITGA3, ITGA6, ITGAL, ITGAX, ITGB2, ITGB4, ITGB6, ITGB7, ITPKC, ITPR1, ITPR2, ITPR3, ITPRIP, IVNS1ABP, JADE1, JAK2, JAK3, JAML, JCAD, JCHAIN, JMJD1C, JPH1, JPT1, JRKL, KANK1, KANK3, KAZALD1, KBTBD6, KCNAB2, KCNJ15, KCNK3, KCNK5, KCNK6, KCNMB1, KCNV1, KCTD10, KCTD11, KCTD3, KCTD6, KDM2B, KDR, KIAA0930, KIAA1549, KIAA1671, KIF11, KIF13A, KIF13B, KIF15, KIF18A, KIF1C, KIF20A, KIF20B, KIF21B, KIF23, KIF2A, KIF4A, KIFC3, KLF11, KLF13, KLF15, KLF4, KLF5, KLF9, KLHDC7A, KLHL13, KLHL23, KLHL38, KLHL5, KLHL6, KLK10, KMT2A, KNOP1, KREMEN1, KRI1, KRT13, KRT14, KRT17, KRT23, KRT6A, KRT7, KRT8, KYAT3, L1CAM, LAD1, LAMA1, LAMB3, LAMC2, LAMC3, LAP3, LAPTM4B, LAPTM5, LARGE2, LARP6, LATS2, LBR, LCMT2, LCP1, LCP2, LDAH, LDB1, LDB2, LDHA, LDLRAP1, LEF1, LEO1, LEPROT, LEPROTL1, LGALS1, LGALS12, LGALS3, LGALS3BP, LGR4, LGSN, LHB, LHFPL2, LIF, LIMCH1, LIMD1, LIMD2, LINGO1, LIPH, LLGL1, LLGL2, LMCD1, LMOD1, LMTK2, LONRF1, LOXL2, LPCAT1, LPCAT2, LPCAT3, LPCAT4, LPGAT1, LPIN3, LPXN, LRATD1, LRCOL1, LRG1, LRP2, LRP4, LRR1, LRRC24, LRRC25, LRRC8A, LRRC8B, LRRFIP1, LSM4, LSP1, LSR, LTB, LTBP1, LTBP4, LUC7L3, LURAP1, LURAP1L, LVRN, LY6E, LY86, LY9, LY96, LYN, LYSMD2, LYST, LYVE1, LYZ, LZTS1, LZTS3, MACC1, MACROH2A2, MAD2L1, MAFB, MAFK, MAGI1, MAGIX, MAGT1, MALT1, MAML1, MAN1A1, MAN1C1, MAOA, MAP1S, MAP3K1, MAP3K14, MAP3K8, MAP7D1, MAPDA, MAPK13, MAPK4, MAPK6, MAPK8IP1, MAPK8IP2, MAPKAPK3, MAPRE2, MARCKS, MARCKSL1, MARK1, MARVELD3, MASP1, MAST3, MAST4, MASTL, MB21D2, MBNL1, MBOAT1, MBOAT2, MBOAT7, MBP, MCAM, MCC, MCCC1, MCCC2, MCM2, MCM3, MCM4, MCM5, MCM6, MCOLN1, MCOLN2, MCTS1, MDM4, ME1, MECOM, MECR, MED12, MEF2C, MEIS1, MET, METRNL, MFHAS1, MFNG, MFSD2A, MFSD6, MGME1, MGMT, MGST3, MICAL1, MICALL2, MID1, MIER1, MIER2, MIS18BP1, MITF, MKNK1, MKRN2, MLEC, MLKL, MLXIP, MMD, MME, MMP1, MMP28, MNDA, MNS1, MOCOS, MORC4, MORF4L2, MORN4, MOSPD1, MPDZ, MPEG1, MPHOSPH9, MPPED2, MR1, MRC1, MREG, MRPL35, MRPL41, MS4A2, MS4A7, MSR1, MSRB3, MST1, MST1R, MSX1, MTF1, MTFR1L, MTHFD2, MTR, MTSS1, MTSS2, MTUS1, MTUS2, MTX2, MVB12B, MVK, MVP, MX1, MX2, MXD1, MYBL2, MYC, MYCBP2, MYCT1, MYD88, MYLK, MYO1B, MYO1D, MYO1E, MYO1F, MYO1G, MYO5A, MYO5B, MYO9B, MYOM1, MYORG, MYPOP, NAA16, NAA25, NAAA, NABP1, NABP2, NAGPA, NAGS, NAMPT, NAP1L4, NAPSA, NBEAL2, NCALD, NCAPD2, NCAPD3, NCAPG, NCAPG2, NCAPH, NCF1, NCF2, NCF4, NCKAP1L, NCOA1, NCOA7, NCR1, NCR3, NDC80, NDNF, NDRG1, NDRG3, NDUFA1, NECTIN1, NEDD4L, NEK6, NEK7, NEMF, NEMP1, NEO1, NES, NET1, NETO2, NEU1, NEU2, NEXN, NFAT5, NFE2L3, NFIB, NFKB2, NFKBIE, NFU1, NFX1, NHERF1, NID1, NINJ1, NIPAL2, NLGN3, NLRC4, NLRC5, NME1, NME2, NMI, NMRAL1, NMRK1, NNT, NOC2L, NOS2, NPL, NPR1, NQO2, NR2F1, NR3C1, NR4A1, NR4A2, NR4A3, NRG1, NRGN, NRIP1, NRIP3, NRROS, NT5C2, NT5DC2, NT5E, NTN4, NTRK3, NUAK2, NUB1, NUDT4, NUDT8, NUF2, NUP210, NUSAP1, NXN, NXPE3, OAF, OAS1, OAS2, OAS3, OASL, OAT, OCA2, OCLN, ODC1, OGFR, OGFRL1, OGT, OLA1, OLFM1, OLFM2, OLFML1, OLFML3, OLR1, OPTN, ORAI1, ORC1, OSBP2, OSBPL1A, OSBPL5, OSBPL7, OSGIN1, OSR1, OSTF1, OVOL1, OVOL2, OXCT1, OXSR1, P2RX2, P2RY1, P2RY10, P2RY11, P3H2, P4HA1, P4HA2, PABIR2, PACSIN3, PADI1, PADI2, PAG1, PAK1, PALD1, PALM3, PANX1, PAPSS2, PARD6B, PARP11, PARP12, PARP14, PARP15, PARP3, PARP8, PARP9, PARVA, PARVG, PAX5, PBDC1, PBK, PCDH12, PCDH18, PCDH7, PCED1B, PCGF3, PCK2, PCM1, PCMTD1, PCNX1, PCOLCE, PCOLCE2, PCSK6, PCSK7, PDCD1, PDE3B, PDE4B, PDE4DIP, PDE7A, PDE8B, PDGFD, PDGFRB, PDK1, PDK2, PDK4, PDLIM1, PDXK, PDZD2, PEAK1, PEAR1, PECAM1, PEG10, PEG3, PELP1, PER1, PERP, PEX5, PFKFB2, PFKFB3, PFKP, PFN1, PGAP6, PGD, PGGHG, PGK1, PGRMC1, PHACTR3, PHC3, PHF6, PHKA1, PHLDA2, PHLDB1, PHLDB2, PHLDB3, PHTF2, PHYH, PI3, PIGL, PIK3C2B, PIK3CD, PIK3CG, PIK3R5, PIK3R6, PIM1, PIM3, PINX1, PIP4K2A, PIR, PITPNC1, PITPNM2, PKD1, PKD2, PKM, PKMYT1, PKNOX2, PKP1, PKP3, PLA1A, PLA2G10, PLA2G2D, PLAU, PLAUR, PLBD2, PLCB2, PLCD3, PLCG2, PLCH2, PLCL1, PLCL2, PLD1, PLD4, PLEC, PLEK, PLEKHA2, PLEKHA4, PLEKHA8, PLEKHF1, PLEKHH1, PLEKHM2, PLEKHN1, PLGRKT, PLK1, PLK2, PLK4, PLOD1, PLP2, PLS1, PLSCR1, PLSCR3, PLXNA1, PLXNC1, PM20D1, PML, PNPLA2, PNPT1, POC1A, POLD1, POLE, POLK, PON2, POR, POT1, POU2AF1, POU2AF3, PPARA, PPARGC1B, PPFIA3, PPFIBP2, PPIC, PPID, PPIH, PPIP5K1, PPL, PPM1D, PPP1R10, PPP1R12A, PPP1R13B, PPP1R13L, PPP1R14B, PPP1R16B, PPP1R17, PPP1R18, PPP1R26, PPP1R9B, PPP2R2A, PPP2R2B, PPP2R5C, PPP4R1, PPP5C, PRAG1, PRC1, PRDM1, PRDX2, PRDX4, PRDX5, PREX1, PREX2, PRF1, PRIMPOL, PRKACB, PRKCA, PRKCD, PRKD1, PRKD2, PRKD3, PROM1, PROM2, PRPS2, PRPSAP1, PRR14L, PRR5, PRRG3, PRRG4, PRSS22, PRSS38, PRUNE1, PRX, PSCA, PSD4, PSIP1, PSMB10, PSMB8, PSMB9, PSME1, PSME2, PSMF1, PSTPIP1, PTBP3, PTCH1, PTDSS2, PTEN, PTGER4, PTGFRN, PTGR1, PTGS2, PTH1R, PTHLH, PTK2B, PTPN1, PTPN14, PTPN2, PTPN22, PTPN6, PTPRC, PTPRE, PTPRK, PTPRM, PUDP, PUS10, PXK, PXYLP1, PYGL, PYM1, QPCT, QPCTL, QSER1, QSOX1, RAB10, RAB11A, RAB11FIP1, RAB11FIP2, RAB24, RAB25, RAB31, RAB37, RAB39A, RAB40C, RAB7B, RAB8B, RABEP2, RABGAP1, RACGAP1, RAD52, RAI2, RALGPS2, RAMP2, RANBP10, RAP1GDS1, RAP2B, RAP2C, RAPGEF3, RAPGEF6, RASA2, RASA3, RASAL3, RASGRP1, RASGRP2, RASIP1, RASL11B, RASSF2, RASSF3, RASSF4, RASSF5, RBBP8NL, RBL1, RBM38, RBM43, RBM44, RBMS2, RBPMS2, RC3H1, RCAN1, RCAN2, RCOR1, RCSD1, RDH11, RECQL, REL, RELB, RELCH, RESF1, REST, RET, RETREG1, RETREG2, REXO5, RFC2, RFC5, RFLNB, RFTN1, RFTN2, RFX5, RFX7, RFXANK, RGCC, RGL1, RGS1, RGS10, RGS18, RGS19, RGS3, RHBDD2, RHBDF2, RHNO1, RHOBTB2, RHOD, RHOG, RIGI, RILPL2, RIN1, RIN3, RIPK3, RIPOR2, RMDN3, RNASEL, RND1, RND3, RNF130, RNF138, RNF157, RNF183, RNF19B, RNF208, RNF213, RNF215, RNF44, RNPEP, ROBO4, RPH3AL, RPL22L1, RPS11, RPS20, RPS6KA1, RPS6KA5, RPUSD3, RRAD, RRAS2, RRBP1, RRM2, RSAD2, RSL1D1, RTL5, RTL6, RTN2, RTP4, RUBCNL, RUNDC3B, RUNX2, RUSC2, S100A10, S100A11, S100A12, S100A14, S100A16, S100A4, S100A6, S100P, S100PBP, S1PR1, S1PR3, SAA1, SACK1B, SALL4, SAMD11, SAMD9, SAMD9L, SAMHD1, SAMSN1, SAR1A, SASH1, SASH3, SATB1, SATB2, SBK2, SBNO1, SCCPDH, SCD5, SCMH1, SCML4, SCNN1A, SCNN1B, SCNN1G, SCPEP1, SDC1, SDC2, SECISBP2L, SEL1L3, SELL, SELP, SELPLG, SEMA3F, SEMA3G, SEMA4A, SEMA4C, SEMA4G, SEMA6A, SEMA6D, SERINC1, SERINC2, SERINC3, SERPINA5, SERPINB2, SERPINB5, SERPINB8, SERPINB9, SERPINE1, SERPING1, SERTAD4, SESN1, SETDB2, SETX, SFMBT1, SFN, SFRP4, SH2D2A, SH2D4A, SH3BGRL2, SH3BGRL3, SH3BP1, SH3BP2, SH3GL2, SH3GLB2, SH3RF2, SHANK3, SHCBP1, SHISA4, SHMT2, SHROOM1, SHROOM2, SHROOM3, SHROOM4, SIAH2, SIDT2, SIGLEC1, SIMC1, SIPA1, SIRPB2, SIRT6, SKAP1, SKAP2, SKIC3, SLA, SLAMF1, SLAMF7, SLAMF8, SLC12A6, SLC12A7, SLC13A4, SLC14A1, SLC15A2, SLC15A4, SLC16A1, SLC16A3, SLC16A6, SLC16A9, SLC17A3, SLC17A5, SLC17A9, SLC18B1, SLC19A3, SLC1A5, SLC20A1, SLC22A3, SLC25A13, SLC25A17, SLC25A19, SLC25A25, SLC25A29, SLC25A33, SLC25A4, SLC26A11, SLC26A2, SLC26A3, SLC27A1, SLC2A1, SLC2A10, SLC2A12, SLC2A5, SLC2A6, SLC30A2, SLC30A3, SLC30A4, SLC31A2, SLC34A2, SLC35A1, SLC35F2, SLC36A4, SLC37A2, SLC38A4, SLC39A2, SLC39A8, SLC41A3, SLC43A2, SLC44A1, SLC46A2, SLC49A3, SLC4A11, SLC4A7, SLC4A9, SLC50A1, SLC60A1, SLC67A1, SLC67A2, SLC6A14, SLC7A1, SLC7A2, SLC7A5, SLC9A6, SLCO2A1, SLCO2B1, SLCO3A1, SLCO4C1, SLF2, SLFN5, SLIT2, SLITRK2, SLITRK4, SLK, SLPI, SMAD6, SMAP2, SMARCA1, SMARCAD1, SMC4, SMC6, SMCHD1, SMG1, SMG7, SMPDL3A, SMPDL3B, SMTNL2, SMURF1, SNCAIP, SNRPA, SNTA1, SNX10, SNX29, SNX3, SNX31, SOAT1, SOCS3, SOD2, SORBS1, SORL1, SORT1, SOWAHB, SOWAHC, SOX13, SOX15, SOX9, SP110, SP3, SPAG1, SPAG5, SPARCL1, SPART, SPATA2, SPATA2L, SPC24, SPC25, SPG11, SPHK2, SPI1, SPINK5, SPOCK2, SPRYD7, SPTBN2, SPTSSA, SREBF1, SREBF2, SRGN, SRI, SRXN1, SSBP2, SSBP4, SSH2, SSR4, ST13, ST3GAL1, ST3GAL4, ST3GAL6, ST6GALNAC2, ST6GALNAC4, ST6GALNAC6, ST8SIA4, STAG3, STAP1, STAR, STARD5, STARD8, STAT1, STAT2, STAT4, STAT5A, STAU2, STC1, STC2, STEAP3, STING1, STK10, STK17A, STK17B, STK35, STOM, STRA6, STRADB, STS, STX11, STX7, STXBP1, STXBP4, STXBP6, SUGT1, SULT1B1, SUN2, SUOX, SUSD1, SUSD3, SUSD4, SVEP1, SVOPL, SWT1, SYBU, SYDE2, SYK, SYNE4, SYNJ2, SYNM, SYNRG, SYT16, SYTL3, SYTL4, TAB3, TACC1, TACC2, TACC3, TAF1D, TAF4B, TAGAP, TAGLN2, TANC2, TANK, TAP1, TAP2, TAPBP, TAPBPL, TAPT1, TARBP1, TBC1D1, TBC1D10C, TBC1D2, TBC1D2B, TBC1D9B, TBL1XR1, TBL2, TBX2, TBX21, TBX3, TBX4, TBX5, TC2N, TCEANC2, TCF19, TCF21, TCF7, TCF7L1, TCIRG1, TCN1, TCP11L1, TDG, TDRD7, TEK, TENT5B, TENT5C, TES, TEX30, TEX9, TFAP2A, TFEB, TFRC, TGFA, TGFBR1, TGM2, TGM3, THBS4, THEMIS2, THRB, THY1, TIAM2, TIFA, TIGIT, TIMP1, TIMP3, TK1, TLE3, TLE4, TLR1, TLR2, TLR3, TLR5, TLR7, TLR8, TM4SF1, TM4SF18, TM6SF1, TM7SF2, TMC6, TMC8, TMCC3, TMEM106C, TMEM117, TMEM120B, TMEM131L, TMEM132C, TMEM154, TMEM156, TMEM164, TMEM176B, TMEM229B, TMEM237, TMEM255A, TMEM26, TMEM45A, TMEM45B, TMEM54, TMEM59, TMEM60, TMEM79, TMEM86A, TMEM94, TMF1, TMLHE, TMPRSS13, TMTC1, TMTC4, TNC, TNFAIP2, TNFAIP3, TNFAIP8, TNFRSF11A, TNFRSF13C, TNFRSF1B, TNFRSF21, TNFRSF4, TNFRSF8, TNFSF10, TNFSF13B, TNIK, TNK2, TNS1, TNS2, TOB2, TOM1L2, TONSL, TOP2A, TOR3A, TP53I3, TP63, TPCN1, TPI1, TPK1, TPM2, TPM3, TPP1, TPST2, TPX2, TRABD2A, TRABD2B, TRAF1, TRAF3, TRAF3IP3, TRAF5, TRAFD1, TRANK1, TRAPPC9, TRDMT1, TRERF1, TRIB2, TRIM21, TRIM22, TRIM26, TRIM29, TRIM34, TRIM36, TRIM38, TRIM55, TRIM56, TRIM6, TRIM63, TRIM68, TRIM7, TRIM8, TRIML2, TRMT1L, TRPM2, TRPM6, TRPS1, TRPV2, TRPV4, TSC22D3, TSHZ1, TSPAN13, TSPAN15, TSPAN8, TTC19, TTC21A, TTC38, TTC39B, TTC7B, TTF2, TTYH3, TUBB, TUBB6, TUBE1, TUBGCP5, TULP1, TULP4, TUT4, TWF2, TXK, TXN, TXN2, TXNDC16, TYMS, TYRO3, UACA, UAP1L1, UBA3, UBA6, UBA7, UBE2T, UBN2, UBR2, UBR5, UCP2, UGP2, UHMK1, UHRF1, ULK1, UNC119B, UNC13D, UNC93A, UPK1A, UPK3A, UPP1, UQCR10, UQCRQ, USF1, USP10, USP15, USP20, USP22, USP25, USP27X, USP31, USP54, UXS1, VAV1, VAV3, VCPIP1, VDAC1, VDR, VEGFA, VILL, VLDLR, VNN1, VPREB3, VPS13C, VRK1, VRK2, VSIG10, VSIG4, VWCE, VWF, WARS1, WAS, WDFY4, WDR1, WDR44, WDR62, WDR72, WEE1, WFDC1, WFDC2, WHRN, WIPF1, WNT11, WNT3, WNT4, WNT5B, WNT6, WNT7A, WTIP, WWC1, WWC2, WWC3, WWTR1, XAF1, XPO1, XPO6, XPR1, XRCC5, XRN1, XXYLT1, YES1, YIPF3, YOD1, YPEL2, YTHDC2, YTHDF1, YWHAH, ZAP70, ZBED8L, ZBP1, ZBTB10, ZBTB16, ZBTB21, ZBTB33, ZBTB38, ZBTB39, ZC3H12A, ZC3HAV1, ZCCHC2, ZDHHC18, ZDHHC9, ZEB2, ZFC3H1, ZFP36L1, ZFP36L2, ZFP64, ZFX, ZFYVE1, ZHX2, ZIC3, ZKSCAN1, ZKSCAN2, ZKSCAN5, ZKSCAN8, ZMAT5, ZMIZ1, ZMIZ2, ZNF114, ZNF182, ZNF217, ZNF268, ZNF280D, ZNF283, ZNF292, ZNF362, ZNF37A, ZNF385C, ZNF394, ZNF395, ZNF436, ZNF438, ZNF449, ZNF462, ZNF467, ZNF496, ZNF518B, ZNF605, ZNF710, ZNF750, ZNF789, ZNF821, ZNFX1, ZRSR2, ZUP1, ZWILCH, ZWINT, ZYX
